Gene lists read by software from the paper's tables and supplementary files (Rummagene). Names were converted to human gene symbols, whatever the organism studied; row order is not kept.

Genes (100): A2M, ADAM15, ADCY4, ADGRL4, APLNR, AQP1, ARHGAP29, BCAM, C1orf54, CALCRL, CALM1, CCDC85B, CCL14, CD34, CD74, CD93, CDH5, CLDN5, CLEC14A, COL15A1, COL4A1, CRIP2, CYYR1, DIPK2B, DUSP6, ECSCR, EFNA1, EFNB2, EGFL7, EHD4, ELK3, EMCN, ENG, ESAM, ETS1, FAM167B, FKBP1A, FLT1, GASK1B, GIMAP4, GIMAP7, GNAI2, GNG11, HECW2, HLA-DRA, HLA-DRB1, HLA-E, HSPG2, HYAL2, ICAM2, ID1, IFI27, IL3RA, INSR, ITGA6, ITM2A, JAM2, KDR, KLF2, MALL, MGST2, MMRN2, MPZL2, MSN, MYCT1, NHERF2, NOTCH4, NPDC1, NRP1, PALMD, PCDH17, PECAM1, PLVAP, PLXND1, PNP, PODXL, PTPRB, RAMP2, RAMP3, RBP7, RGCC, RNASE1, ROBO4, S1PR1, SLCO2A1, SOX18, SPARCL1, SRGN, SWAP70, SYNPO, TCF4, TGFBR2, TIE1, TM4SF1, TM4SF18, TMEM255B, TMEM88, TPM3, VWA1, VWF
Column: cd-24-0605_supplementary_table_1-8_suppst1.xlsx-STable_6-Supplementary_Table_6_Top_DEGs_for_Endothelial_Cell_Subtypes_Endo1-Endo3

Genes (98): ABLIM1, ACKR1, ADAM15, ADCY4, ADGRL4, ADM5, AQP1, ATP5F1E, BCAM, C2CD4B, CALCRL, CCDC69, CCL14, CD34, CD74, CD93, CDC42EP3, CDH5, CLDN5, CLEC14A, CLEC1A, CNKSR3, COL15A1, CPXM2, CRIP2, CSF2RB, CYYR1, DIPK2B, DOCK9, DUSP23, ECSCR, EDN1, EGFL7, EHD4, EMCN, ENG, EPAS1, F2RL3, FAM167B, FKBP1A, GIMAP4, GIMAP7, HLA-DMA, HLA-DQA1, HLA-DQB1, HLA-DRA, HLA-DRB1, HSPG2, HYAL2, IL33, IL3RA, ITM2A, MCTP1, MEOX1, MMRN2, MTUS1, NCOA7, NPDC1, OLFM1, PECAM1, PIM3, PKP4, PLVAP, PRCP, RALGAPA2, RAMP2, RAMP3, RAPGEF3, RASA4, RNASE1, RND1, ROBO4, RPS21, RPS26, RPS28, S1PR1, SELE, SELP, SEMA6B, SH3TC1, SHANK3, SLC29A1, SLCO2A1, SOX17, SPARCL1, SPNS2, SPRY1, STAB1, TCF4, TIE1, TMEM255B, TMSB10, TPM3, TSPAN7, UPP1, VWA1, VWF, ZNF385D
Column: cd-24-0605_supplementary_table_1-8_suppst1.xlsx-STable_6-Unnamed_1

Genes (99): ABI3, ACE, ADGRF5, ADGRL4, AIF1L, APOLD1, ATOH8, AVPR2, BAALC, BTNL9, CA4, CABP1, CAVIN2, CCM2L, CD320, CD34, CD36, CLEC14A, CLEC3B, COX4I2, CX3CL1, CYYR1, DLL4, EFNA1, EFNB2, EHD4, EMCN, ESAM, EXOC3L2, FABP5, FAM107A, FAM162B, FAM167B, FCN3, FLT1, GIMAP1, GIMAP4, GIMAP5, GIMAP6, GIMAP7, GJA4, GPRC5B, GRB10, HEY1, HIGD1B, HLA-DRB1, HLA-DRB5, HLA-E, ICAM2, INHBB, INSR, ITGA6, JAM2, KANK3, KDR, LCN6, LIFR, LIMS2, LMO2, MALL, MFSD6, MMRN2, MPZL2, MYCT1, NHERF2, NKX2-3, NOSTRIN, NOTCH4, NQO1, PIK3R3, PITPNC1, PLCB1, PLLP, PLVAP, PODXL, PPP1R16B, PREX1, PTPRB, RAMP2, RAMP3, RAPGEF4, RBP5, RBP7, RGCC, RGS5, RNASE1, S1PR1, SEC14L1, SH3BGRL2, SLC14A1, SLCO2A1, SOX18, SRGN, SYNPO, TFF3, TGFBR2, THBD, TM4SF18, TMEM88
Column: cd-24-0605_supplementary_table_1-8_suppst1.xlsx-STable_6-Unnamed_2

Genes (97): ADM, ADSS1, AK4, ALDOA, ALOX5AP, ANGPTL4, AP1S2, APBB1IP, APLP2, APMAP, ARLN, ATF5, BCL2A1, BNIP3, BNIP3L, BTG1, CCL20, CD14, CD37, CD55, CFD, COLEC12, CTSL, CXCL2, CXCL3, CXCL8, CYP27A1, CYTIP, DDIT4, DHRS3, DNAJB1, EGLN3, EIF1, ENO1, ENO2, ERO1A, FAM162A, FCGR1A, FCGR2B, FCGR3A, FCN1, FN1, FOS, GAPDH, GLUL, GPI, GPX3, GRB2, HAMP, HK2, HLA-C, HSD17B11, IER3, IL4I1, LDHA, LSP1, LTA4H, LYVE1, MAP3K8, MARCO, MIF, NCF1, NFKBIA, NPC2, NUPR1, OLR1, P4HA1, PGAM1, PGK1, PKM, PLIN2, PLOD2, PLTP, PPP1R15A, RNASET2, S100A10, S100A8, S100A9, SERPINA1, SLC11A1, SLC16A3, SLC25A19, SLC2A3, SLC2A5, SPP1, SRGN, TIMP1, TMEM45A, TPI1, TREM1, TSPAN13, TXNIP, UBC, VCAN, VIM, VSIG4, ZFP36L1
Column: cd-24-0605_supplementary_table_1-8_suppst1.xlsx-STable_7-Supplementary_Table_7_Top_DEGs_for_Macrophage_Cell_Subtypes_TAM1-TAM6

Genes (98): A2M, ADA2, ADAMDEC1, AKR1B1, AP1B1, ARL4C, ATF3, AXL, CCL3L1, CCL4L2, CD163L1, CD209, CD74, CREM, CTSC, CTSD, CTSZ, DAB2, DAPK1, EIF4A3, FGL2, FOSB, FPR3, HERPUD1, HES1, HLA-DOA, HLA-DPA1, HLA-DPB1, HLA-DQA1, HLA-DQB1, HLA-DRA, HLA-DRB1, IER5, IGF1, IGSF6, IQGAP2, ITM2B, ITM2C, JCHAIN, JUNB, JUND, KCTD12, KDM6B, KLF2, KLF4, LGMN, LILRB5, LMNA, MAF, MERTK, MPEG1, MRC1, MS4A6A, MS4A7, MT-ATP6, MT-ATP8, MT-CO1, MT-CO2, MT-CO3, MT-CYB, MT-ND1, MT-ND2, MT-ND3, MT-ND4, MT-ND4L, MT-ND5, NR4A1, NR4A2, NR4A3, NXF1, OLFML3, PDGFC, PHACTR1, PRMT9, RGS1, RGS2, RNASE1, RNASE6, SASH1, SAT1, SELENOP, SEMA4A, SGPL1, SIGLEC1, SIGLEC12, SLC25A44, SLC40A1, SLCO2B1, SRGAP1, STAB1, TFF1, TNFRSF21, TTYH3, UBE2S, WWP1, YBX3, ZFP36, ZNF331
Column: cd-24-0605_supplementary_table_1-8_suppst1.xlsx-STable_7-Unnamed_1

Genes (100): ACTB, ACTG1, AIF1, ARHGDIB, ARPC1B, ATP5F1E, ATP5MG, C3, CD74, CFL1, COX7C, EEF1A1, EEF1B2, EEF2, FAU, HLA-DPA1, HLA-DPB1, HLA-DQA1, HLA-DQB1, HLA-DRB1, IFITM3, NACA, NME2, PFN1, PPIA, RACK1, RGS10, RPL10, RPL10A, RPL11, RPL12, RPL13, RPL13A, RPL14, RPL15, RPL18, RPL18A, RPL19, RPL22, RPL23A, RPL24, RPL26, RPL27, RPL27A, RPL28, RPL29, RPL3, RPL30, RPL31, RPL32, RPL34, RPL35, RPL35A, RPL36, RPL37, RPL37A, RPL38, RPL39, RPL4, RPL41, RPL5, RPL6, RPL7A, RPL8, RPL9, RPLP0, RPLP1, RPLP2, RPS12, RPS13, RPS14, RPS15, RPS15A, RPS16, RPS18, RPS19, RPS2, RPS21, RPS23, RPS24, RPS25, RPS26, RPS27, RPS27A, RPS28, RPS29, RPS3, RPS3A, RPS4Y1, RPS5, RPS6, RPS7, RPS8, RPS9, RPSA, TMSB10, TMSB4X, TPT1, TUBA1B, UBA52
Column: cd-24-0605_supplementary_table_1-8_suppst1.xlsx-STable_7-Unnamed_2

Genes (100): ACP5, ACTN1, ANXA11, ANXA2, APOC1, APOE, ARHGAP10, ASAH1, ATOX1, ATP1B1, ATP5F1E, ATP5MC3, ATP6V0B, ATP6V0C, ATP6V1F, BBLN, BCAP31, BRI3, CA2, CALM3, CAPG, CCL18, CD36, CD52, CD63, CD68, CD9, CHCHD10, COX5A, COX7A2, COX8A, COXFA4, CSTB, CTSA, CTSB, CTSD, CTSS, DBI, DHRS9, DNPH1, FABP3, FABP5, FBP1, FDX1, FTL, GCHFR, GLIPR2, GM2A, GNG5, GPNMB, GPX4, GRN, HAGHL, HEXB, HM13, HSD3B7, IFI30, IGSF6, ITGAX, LGALS3, LIMK1, LIPA, LPL, MATK, MFSD12, MGLL, MGST3, MMP9, MT-ATP8, MT-CO2, MYDGF, NDUFB2, NDUFB9, NDUFS8, NOP10, OTOA, PLA2G7, PLD3, PRDX1, RAB5IF, RAB7B, RARRES1, RGCC, S100A11, SCPEP1, SDC2, SDS, SEC61B, SERF2, SH3BGRL3, SLAMF7, SLC25A5, SLC29A3, SLC38A6, TM4SF19, TREM2, TXN, TYROBP, UBASH3B, VAT1
Column: cd-24-0605_supplementary_table_1-8_suppst1.xlsx-STable_7-Unnamed_3

Genes (99): ACP5, ACTN1, AMPD3, ANPEP, ANXA2, ANXA5, AP2S1, ATOX1, ATP13A3, ATP5F1E, ATP6V0B, BID, C1orf122, CALM1, CCL18, CCL24, CCND3, CD276, CD40, CD44, CD48, CD80, CHST2, CLEC4E, CLEC5A, COX7A2, COXFA4L3, CST7, CSTB, CTSH, CXCL1, CXCL5, DNASE1L3, DUSP4, EFHD2, FLNA, FNDC3B, FTH1, GLIPR2, IL2RG, IL32, IL3RA, IL7R, INHBA, ITGAX, LCP1, LGALS1, LGALS2, LGALS3, LSS, MATK, MMP1, MMP10, MMP12, MMP14, MMP9, MSANTD3, MYL12A, MYL6, NECTIN2, NIBAN2, NKG7, NQO1, NR1H3, PDPN, PFN1, PGD, PHLDA2, PLA2G7, PROCR, PTPN12, PTPRE, RAB31, RALA, RGCC, RHBDD2, S100B, SDC2, SDF2L1, SELENOS, SH3PXD2B, SIGLEC12, SLAMF7, SLAMF8, SLC2A6, SLC44A1, SLC6A6, SLC7A11, SOD2, SPHK1, SRC, TALDO1, TCIRG1, TGM2, TNIP1, TPM4, TXN, TYMP, VAC14
Column: cd-24-0605_supplementary_table_1-8_suppst1.xlsx-STable_7-Unnamed_4

Genes (91): ACBD3, ADAM17, AKAP13, ANKRD11, ARGLU1, ARHGAP21, ARHGAP26, ATP5PO, BCL2, BHLHE41, BLOC1S1, BOD1L1, BRD7, CD226, CD81, CDYL, COMMD7, CX3CR1, DIAPH1, DNM1, DPYSL2, DST, DUSP8, ECI1, EHBP1L1, EPB41L2, FAM133B, FAM89B, FBXW7, FFAR4, FGD4, FILIP1L, FMNL2, GABBR1, GALNT10, GIPC1, GNAI2, GNAS, GOLGB1, H2AC20, HOXB7, HSP90AA1, IER5, IER5L, JDP2, JUND, KMT5A, LMO2, LYL1, MACC1, MAP2K2, MARCHF2, METRNL, MS4A14, MT-ATP6, MXD4, MYOF, MZT2B, NDUFB8, NMT1, NUFIP2, OTULIN, PAXBP1, PDGFB, PKIB, PNN, POU2F2, PPP1R14B, PRP4K, RPL13A, RPL23, RPL27A, RPL41, RPS10, RPS11, RPS20, RRAS, RRP36, RSRC2, SKIL, SPAG9, SRGAP2B, SRRM2, SUN2, TAF10, TLK2, TLN1, TMEM154, TRAPPC10, UBALD2, ZC3H13
Column: cd-24-0605_supplementary_table_1-8_suppst1.xlsx-STable_7-Unnamed_5

Genes (98): ACTA2, ADAP2, ADIRF, ANGPT2, ANO1, ANXA6, ARHGAP15, ARHGDIB, ARHGEF17, BGN, CALD1, CCDC102B, CCDC3, CD248, CD36, CDH6, CHCHD10, CHN1, COL14A1, COL18A1, COL4A2, COL5A3, COX4I2, COXFA4L2, CRIP1, CSPG4, CSRP2, DBNDD2, EDNRA, EFHD1, EGFLAM, ENPEP, EPS8, FAM162B, FILIP1L, FOXS1, FRZB, GJA4, GJC1, GUCY1A2, GUCY1B1, H2AJ, HES4, HEYL, HIGD1B, ID4, IGFBP7, INPP4B, ITGA1, ITGA7, JAG1, KCNJ8, KIAA0040, LHFPL6, LURAP1L, MAP1B, MAP3K20, MAP3K7CL, MCAM, MEF2C, MFGE8, MMP11, MYH11, MYL9, MYLK, MYO1B, NOTCH3, NR2F2, OLFML2A, OLFML2B, PAG1, PDGFA, PDGFRB, PGF, PHLDA2, PLXDC1, PPP1R14A, PRRX1, PTP4A3, RASGRP2, RGS16, RGS5, S100A4, SEPTIN4, SERPINI1, SOD3, STEAP4, SYNPO2, TAGLN, TBX2, THY1, TINAGL1, TPM1, TPM2, TPPP3, UACA, WFDC1, ZEB2
Column: cd-24-0605_supplementary_table_1-8_suppst1.xlsx-STable_8-Supplementary_Table_8_Top_DEGs_for_Fibroblast_Cell_Subtypes_Fib1-Fib4

Genes (97): ABCA8, ADAM28, ADH1B, AGT, ALDH1A3, APOD, APOE, BMP4, C1R, C1S, CCL11, CCL2, CCN2, CDH11, CEBPB, CEBPD, CFD, CFH, COL12A1, COL1A1, COL1A2, COL3A1, COL6A1, COL6A2, COL6A3, CRISPLD2, CTSC, CTSK, CXCL1, CXCL14, CYGB, DCN, DIO2, DKK3, DPT, EDIL3, EDNRB, EGR1, ELN, EMID1, EMILIN1, ENHO, F3, FBLN1, FBLN5, FBN1, FHL1, FHL2, FOS, FOXF1, GADD45G, GEM, HSD17B2, IGFBP5, ISLR, JUN, LRP1, LSP1, LTBP4, LUM, MFAP4, MMP2, NBL1, NRG1, NSG1, OLFML3, PALLD, PDGFD, PDGFRA, PDPN, PLAC9, PLAT, PLAU, PLPP3, PODN, POSTN, PTGER2, PTGS1, PTN, QSOX1, RARRES2, RGS10, SCPEP1, SDC2, SERPINF1, SERPING1, SGCE, SMPDL3A, SPON1, SPON2, TCF21, TMEM100, TMEM119, TMEM176A, TMEM176B, TRPA1, VCAN
Column: cd-24-0605_supplementary_table_1-8_suppst1.xlsx-STable_8-Unnamed_1

Genes (100): AK4, ALDOA, BCAT1, BNIP3, C1R, C3, CA12, CA9, CALB2, CCDC80, CFB, CHPF, CLU, COL1A1, COL3A1, COL8A1, CPE, CRABP2, CTHRC1, DES, EFEMP1, EFEMP2, EGFL6, EGLN3, EIF4EBP1, ENO1, FAM162A, FAP, FN1, FTH1, FUNDC2, GAPDH, GJB2, HILPDA, IGFBP2, IGFBP6, KRT18, KRT19, KRT8, LDHA, LMAN1, LOX, LXN, MDK, MEST, MFAP2, MIF, MMP23B, MSLN, MT1E, MT2A, NNMT, NUPR1, OSTC, P4HA1, P4HB, PDLIM3, PGK1, PKM, PLIN2, PLOD2, PLTP, PPDPF, PPIB, PRDX4, PTGIS, RACK1, RARRES1, RARRES2, RPL10, RPL12, RPL13A, RPL17, RPL18A, RPL29, RPL5, RPL7, RPL8, RPLP0, RPS14, RPS18, RPS3, RPS3A, RPS4X, RPS5, RPS8, RPSA, S100A10, SERPINB2, SERPINE1, SERPINE2, SLC12A8, SLC16A3, SLPI, TGFBI, THBS2, TIMP1, TMEM45A, TNFRSF12A, TPI1
Column: cd-24-0605_supplementary_table_1-8_suppst1.xlsx-STable_8-Unnamed_2

Genes (100): ANLN, ARHGAP11A, ASF1B, ASPM, AURKA, AURKB, BIRC5, BUB1, BUB1B, CCNA2, CCNB1, CCNB2, CDC20, CDC45, CDCA3, CDCA5, CDCA8, CDK1, CDKN3, CENPA, CENPE, CENPF, CENPK, CENPM, CENPN, CENPU, CEP55, CKAP2L, CLSPN, DEPDC1, DEPDC1B, DHFR, DIAPH3, DLGAP5, ESCO2, FAM111B, FANCI, FOXM1, GTSE1, H1-5, H2BC9, HJURP, HMMR, IQGAP3, KIF11, KIF14, KIF15, KIF18B, KIF20A, KIF20B, KIF23, KIF2C, KIFC1, KNL1, LMNB1, MAD2L1, MCM10, MELK, MKI67, MND1, MXD3, MYBL2, NCAPG, NCAPG2, NCAPH, NEK2, NUF2, NUSAP1, OIP5, ORC6, PBK, PCLAF, PIMREG, PKMYT1, PLK1, POC1A, PRC1, PRR11, PTTG1, RACGAP1, RAD51AP1, RRM2, SGO1, SHCBP1, SKA1, SKA3, SPAG5, SPC24, SPC25, TACC3, TK1, TOP2A, TPX2, TRIP13, TROAP, TTK, TYMS, UBE2C, UBE2T, ZWINT
Column: cd-24-0605_supplementary_table_1-8_suppst1.xlsx-STable_8-Unnamed_3

Paper: PMC11962405
